Paper: PMC11195150
Gene lists read by software from the paper's tables and supplementary files (Rummagene). Names were converted to human gene symbols, whatever the organism studied; row order is not kept.

Column: fnins-18-1426180.nxml-Table_1-mRNA_target_symbol
Genes (20): PICALM NUMB PIK3R3 CTTN SYNJ1 CLTA ITSN1 WASL RAC1 PIK3R6 CHP1 VEGFB STAM FGF9 ITGB8 FGF1 HSPA8 EPN1 PPP3R1 HGS
